Source: Rummagene, which extracts columns of genes from supplementary tables. Genes are given as human symbols even where the study used another organism, and not in the table's order.

Genes (5): ASCL2, HOXA3, HOXA4, HOXA5, WT1
Column: dvae020.nxml-Table_1-Gene

Paper: PMC11631699
